Paper: PMC3117732
Source: Rummagene, which extracts columns of genes from supplementary tables. Genes are given as human symbols even where the study used another organism, and not in the table's order.

Column: 1752-0509-5-67-S7.TXT--Gene
Caption: Our gene expression microarray data suggested that the majority of the TFs (more than **7**)  Additional file 7Supplementary Table 1  Click here for file
Genes (211): ZNF148, ATF7, MYB, SMAD1, MTF1, ATF3, NR1H3, PBX3, SP2, SP3, CEBPB, TCF7, TEAD1, MXD1, DBP, TP53, GATA6, RUNX2, TGIF1, SMAD7, RUNX3, FOXN2, STAT5B, RFX1, XBP1, MEF2D, GATA3, PBX1, GATA2, SOX4, IRF5, MAF, MYC, FOXD1, GTF2A2, HIF1A, E2F2, NFE2L1, KLF12, PPARG, FOXC1, TOPORS, TBP, SOX3, SOX2, RFX3, MSX1, FOXO3, ELK3, HOXC6, HOXA5, ZIC3, SMAD6, NFIL3, IRF8, PKNOX1, EGR3, MAFF, NR1H2, HOXB8, ELF2, USF2, ZBTB18, MXI1, CBFB, TFAP2B, E2F4, EP300, CUX1, ZIC1, MAP3K5, JUND, TFAP2A, E2F7, TFE3, NFATC4, RUNX1, ATF6, THRB, SOX13, JUNB, GABPA, MAFK, FOXP1, PBX2, CEBPG, HSF1, MITF, BHLHE41, E2F3, IRF6, RFXANK, ESR1, YY1, ARNT, HMGA2, ATF4, RFXAP, UBP1, ELF4, NFE2L3, STAT3, SOX12, SMAD3, TP63, ZIC2, ELK1, ARID5B, VDR, NFE2L2, GTF2I, SOX9, SRF, PAX8, FOXM1, AHR, MEF2A, RXRB, ATF2, TCF3, SP1, ZNF384, RXRA, NKX3-1, MXD4, HNF4A, BHLHE40, SMAD2, IRF1, HOXA4, RELA, NFYC, FOXO1, HSF2, TP73, ZBTB14, BPTF, STAT2, PPARA, NFIA, ETS2, STAT6, ERF, FOSL2, NFYB, NFATC1, CREB1, TFDP1, ELF1, EGR1, E2F5, RB1, IRF3, NRF1, ETV4, MYBL2, POU2F1, HMGA1, SREBF1, TCF12, TCF7L2, IRF9, RFX5, STAT1, PITX2, REL, NFIC, ETV6, MAFB, BACH1, SREBF2, GABPB2, SMAD5, FOXA1, TFDP2, ELK4, NFYA, IRF7, ZBTB6, FOS, MZF1, NFATC3, TFAP2C, CEBPA, JUN, MYOD1, FOXO4, CDC5L, SMAD4, FOXJ2, HES1, NR2F2, CREM, SMAD9, NR3C1, RARA, E2F1, MAFG, IRF2, GTF2A1, MAX, ATF5, AR, ESRRA, HOXA3, MAZ, ATF1, PATZ1, HNF4G, NFKB1, FOXF2

Column: 1752-0509-5-67-S7.TXT--Ensembl
Caption: Our gene expression microarray data suggested that the majority of the TFs (more than **7**)  Additional file 7Supplementary Table 1  Click here for file
Genes (207): TP73, PBX3, MITF, SMAD3, NFYB, FOXO3, POU2F1, SP1, AHR, NFATC1, IRF1, RB1, BPTF, HSF2, RUNX1, MSX1, NKX3-1, STAT5B, ATF6, TBP, FOXN2, IRF7, SRF, GATA6, PBX2, FOXF2, SREBF2, FOXO4, GATA3, EGR3, PKNOX1, RXRA, CDC5L, ETS2, RFX5, MYC, FOXA1, ERF, SP3, HSF1, PITX2, PPARG, EGR1, HIF1A, STAT3, CBFB, PAX8, E2F4, HOXA4, RFXAP, MAF, TFAP2A, STAT1, JUND, TCF3, ELK3, PPARA, RXRB, MXD1, HOXC6, TCF7L2, YY1, IRF3, UBP1, FOXO1, IRF2, MXD4, HOXA5, SOX3, FOXM1, ATF2, CEBPB, NFIC, FOXJ2, E2F5, ETV4, ZBTB14, ZIC3, MZF1, STAT6, NFKB1, SOX9, SOX2, ATF1, GTF2A1, ATF4, PATZ1, ELK4, CREM, E2F2, SMAD2, HNF4A, THRB, MAZ, HOXB8, ZBTB18, TCF7, FOSL2, SMAD1, MXI1, RUNX2, HNF4G, CEBPG, MAP3K5, ELF1, ZIC1, E2F7, HES1, ZNF384, RFX1, RFXANK, REL, MYBL2, SOX12, MEF2A, TFAP2C, FOS, JUNB, GTF2A2, RELA, TFDP1, JUN, NFE2L2, SMAD7, ELF2, AR, SMAD5, CREB1, HMGA2, NFE2L1, RUNX3, NFATC4, USF2, E2F1, ATF7, TFDP2, ARID5B, IRF5, NR3C1, FOXC1, ESRRA, MAFK, ARNT, E2F3, NFYA, ATF5, PBX1, SOX13, NFATC3, GATA2, NRF1, SOX4, HMGA1, NFE2L3, BHLHE41, IRF8, STAT2, EP300, IRF6, ZIC2, HOXA3, ZNF148, TP53, TEAD1, ETV6, DBP, NFIL3, TFE3, MTF1, ESR1, MEF2D, TP63, ATF3, TCF12, TGIF1, RFX3, TOPORS, NR1H3, ZBTB6, NR2F2, SP2, SMAD9, BHLHE40, TFAP2B, SMAD6, MYB, MAFG, MYOD1, ELK1, SREBF1, GABPB1, GABPA, MAX, FOXP1, MAFF, NR1H2, NFIA, NFYC, ELF4, MAFB, KLF12, XBP1, IRF9, VDR, RARA, SMAD4, BACH1

Column: 1752-0509-5-67-S8.TXT--Gene
Caption: and non-genomic hubs didn't change their expression significantly (additional file 7 and additional file **8**)  Additional file 8Supplementary Table 2  Click here for file
Genes (200): RXRA, EP300, IRF5, GTF2I, FOSL2, NFYA, CUX1, JUNB, RELA, RUNX1, MEF2D, ESRRA, E2F1, ESR1, HMGA2, USF1, ATF3, MXI1, ZBTB6, CEBPD, NR2F2, FOXF2, RFX3, ARNT, POU4F1, PBX1, MZF1, TFE3, STAT4, TBP, ATF5, FOXM1, CREB1, RARG, FOXO1, TCF12, BPTF, IRF9, SMAD7, GATA2, XBP1, ETV7, FOXA1, TFDP2, MECOM, IRF3, IRF2, ZBTB18, RFX5, MYBL2, PBX2, SMAD5, PAX8, GATA6, ZBTB14, ELF4, BACH2, MYOD1, SRF, RXRB, SP1, MYC, E2F5, LMO2, ELF2, BHLHE40, PATZ1, SP2, NFIC, HMGA1, NFATC1, ATF2, ZNF384, IRF6, IRF1, BACH1, ELK1, FOXJ2, DBP, SOX9, TEAD1, PITX2, MTF1, HOXC6, MAP3K5, RB1, SOX2, FOXP1, FOXP3, TGIF1, SOX15, YY1, MAZ, TAL1, CEBPA, MEIS1, NFYB, SP3, HSF2, ELK4, NR3C1, ZNF148, STAT2, ELK3, NFKB2, NKX3-1, SOX13, IRF7, RARA, AR, SMAD6, ARNT2, TCF4, ETS2, NR1H2, NFATC3, MAFF, SMAD3, TFAP4, NFE2L1, MYB, FOXO3, SMAD2, MAX, PKNOX1, THRA, UBP1, USF2, CDC5L, PPARA, HSF1, GABPA, SOX3, GABPB2, HES1, TP63, RUNX3, NR1H3, CEBPG, MSX1, E2F3, SMAD4, MITF, ZEB1, TFAP2C, CBFB, MXD4, TP53, FOXD1, NFIL3, EGR3, NFE2L2, SREBF2, STAT1, FOXC1, CEBPB, MAFB, TFDP1, GTF2A2, SOX12, FLI1, CREM, TCF3, AHR, VDR, TCF7L2, ERF, MAF, SREBF1, TOPORS, EGR1, HOXA5, RFXANK, E2F4, REL, ELF1, MAFG, SMAD1, HIF1A, POU2F1, RARB, ARID5B, PBX3, SOX4, ZIC1, TFAP2A, ERG, STAT5B, JUN, GATA3, FOSL1, ATF1, MEF2A, NFYC, NRF1, STAT3, JUND, ATF4, NFKB1, NFE2L3

Column: 1752-0509-5-67-S8.TXT--Ensembl
Caption: and non-genomic hubs didn't change their expression significantly (additional file 7 and additional file **8**)  Additional file 8Supplementary Table 2  Click here for file
Genes (195): GABPA, HIF1A, TP63, TFDP1, TEAD1, STAT5B, TCF3, SOX4, RFXANK, ARNT2, PPARA, TFE3, TAL1, ETV7, FOXF2, E2F3, EGR3, ARID5B, RXRA, ERG, MEF2A, FOXJ2, E2F1, MYB, ZNF384, RELA, NFKB2, NFATC1, MAFF, RUNX3, TP53, USF1, FOXM1, FOXO3, PITX2, SRF, BACH2, ATF3, IRF5, ZBTB18, SMAD4, GTF2A2, GATA2, ATF5, GABPB1, RARG, ERF, SOX12, ETS2, FOXA1, MXD4, SMAD3, MXI1, RFX5, NFIC, MEIS1, SOX3, ZEB1, STAT3, NKX3-1, AR, GATA3, XBP1, VDR, DBP, SOX15, RARB, PBX3, JUNB, MYOD1, NFYB, MAX, ZBTB14, NR1H3, NR2F2, MAZ, IRF6, CREB1, SOX13, THRA, PKNOX1, SMAD5, ARNT, TCF7L2, MITF, RB1, EGR1, TFAP4, YY1, BACH1, ATF2, AHR, JUN, TCF4, MECOM, SMAD7, ELK3, GATA6, IRF9, BPTF, NFKB1, RARA, BHLHE40, JUND, NFE2L1, MYC, MAFG, ATF1, NRF1, NR1H2, MAP3K5, FOSL1, SMAD6, FOXC1, ZBTB6, SP3, ZNF148, NFIL3, HES1, NR3C1, IRF2, E2F5, POU2F1, HSF1, MYBL2, PBX2, ESRRA, FLI1, LMO2, ELK1, CREM, HMGA2, E2F4, RFX3, SREBF1, MEF2D, EP300, ESR1, ELK4, NFYA, ATF4, MAFB, ELF1, ELF4, FOXP1, MTF1, HOXC6, HSF2, SP1, IRF3, FOXP3, SMAD2, MZF1, SP2, TCF12, RUNX1, IRF1, POU4F1, TOPORS, TFAP2C, CDC5L, UBP1, NFE2L3, NFE2L2, STAT1, SOX2, HMGA1, RXRB, PAX8, ZIC1, REL, CEBPG, MSX1, MAF, SREBF2, FOXO1, PATZ1, SOX9, HOXA5, IRF7, TGIF1, TFDP2, TFAP2A, CEBPB, STAT2, ELF2, SMAD1, CBFB, STAT4, FOSL2, NFATC3, NFYC, TBP, PBX1, USF2
